Paper: PMC13487194 (part 4 of 6)
Source: Rummagene, which extracts columns of genes from supplementary tables. Genes are given as human symbols even where the study used another organism, and not in the table's order.

Column: 41467_2026_75364_MOESM12_ESM.xlsx-TS_ALL-Unnamed_8
Genes (2356): KLHDC10, CYREN, REPIN1, RGCC, GLYATL1, POLR1A, CA8, TNFSF15, LRP5, AMPD3, DEPDC7, DYNC1I1, ACTBL2, NHLRC2, TNNI1, TTC13, TSSK4, EGF, MSR1, SLC22A4, PALM, SCML2, KLHL2, MGAT5B, TMBIM6, SPEF2, TAB3, ITPRID2, UBE2N, RBL2, PRKCE, DACH1, NEU3, SCOC, AFG2A, ARHGEF26, FNDC3B, TERF1, GCNT1, SMARCA2, TMEM242, CLEC4C, SLC8A1, GNAQ, NINJ2, PLCH1, OSBPL5, DDIT4, COX10, DHRSX, MAN1C1, PPP3CA, NUBPL, PPID, LYST, HSDL2, CASR, LRP12, SPMIP7, GK5, PTPRA, NSUN7, RASAL2, TPD52L3, ARL4C, ZFHX3, C2CD2, PIK3C2B, EFCAB5, OR5AN1, MLLT3, KIF14, SVIL, DNAJC13, ANXA3, RNF150, F13A1, BTBD16, MAST2, TLR7, CLEC4A, MTHFD1L, IFTAP, RC3H1, UNC5CL, GPSM1, RASSF2, CUX2, F2R, LRP2, MACROD2, SPCS1, SGK3, NEIL1, SPSB1, CLEC7A, C1orf21, GCM1, ARFGEF2, SH3TC1, RANBP10, FAM107B, LTBP1, ABHD12B, CPNE9, CABIN1, LILRB2, VASH2, IFNE, ELAPOR2, AGR2, BLM, ATXN7L1, FGF19, TPX2, RIMS3, CCL23, PIWIL4, CCDC30, ATOH8, PRDM5, CLUL1, ZNF695, DUSP6, LY75-CD302, AUTS2, PDE4DIP, CADPS2, EEIG2, RGS8, CCDC90B, LEF1, FADS2, IFNB1, ARID1B, CHRNG, WASL, CPLANE1, MAP4K3, GDPD1, PBK, ZC3HC1, SLC1A2, PLEKHG4B, C9orf72, TRIP12, AKAP17A, FAT3, MYB, CSPG4, DMTF1, SMIM3, FGD4, BBX, DOCK7, DNMT3B, UBE3A, FAM241A, XIRP2, ABCE1, RXFP2, PIK3R6, NUDT2, DLG1, DMXL1, PABPC3, ZNF322, CRISPLD1, EGLN3, USP49, NIPBL, KSR2, CPNE4, PRDM15, MS4A4A, MYBPHL, CWC15, IPO11, PM20D1, UBXN11, LGR5, GPR65, ECT2L, KMT2C, MS4A6A, MDGA1, SOCS5, SPESP1, SLX4IP, UGT3A1, MBD2, CPQ, RLN2, HACD2, FAAH, RAB3D, APC, TM7SF3, OXTR, GGTLC1, CCR2, IL4, LIMD1, CNOT2, PPP2R5C, CFAP210, SLC22A13, TMEM164, IFNAR2, TFF3, TWF1, ZXDA, VAMP5, TUBB3, SENP1, COL25A1, ACAD11, TRIM29, REG1B, SMARCB1, TBC1D1, METTL4, KLRG1, PDE3B, TEX10, DHRS9, UBA6, PALLD, SEC24B, RASSF4, PDE11A, ITPR2, FBXW8, PRUNE2, TCL1B, WNK2, PACSIN2, GMPR, NAALADL2, LCOR, MIPEP, CLIP4, CFDP1, PBX1, ATP8B4, FAM193B, PRLR, SLC9A1, CLDN14, CPD, MYBPC2, RGS2, RASAL1, DYM, NUDT3, NEB, UBIAD1, RYR2, ASB16, TAT, ANKRD36, RBPJ, BCL2L15, MALT1, TMEM63C, PHETA1, ELFN2, OAS3, RNF175, APOBEC1, EPHA7, CALCRL, CFAP73, EIPR1, TMEM255A, SLAIN1, ATOSA, PEX7, ATP2A2, TRIM44, CCDC141, ZFAND3, PRMT7, PLEKHG1, PIK3AP1, DGUOK, COL1A1, NECTIN1, WEE1, TPO, FRY, TSPAN14, SERPINI2, MAD1L1, CEP78, TMX1, CFAP251, SLCO3A1, C4orf36, RAD18, KCTD16, EDEM3, PTPRN2, NCAPG, NCOA2, PTEN, FHIT, AMZ1, CRADD, STK39, ORAI1, STRBP, P2RY13, GXYLT2, NEIL3, BAZ2B, REEP3, PIGX, RAPGEF2, MCM10, TBC1D13, ALDH3B2, ERC2, RNASEL, IQSEC1, PSMA2, PTPRF, CABP1, KLF13, XPR1, CADM2, ELOVL6, SERP2, E2F5, RUBCNL, MOB3B, HTR1F, E2F2, RS1, CHST3, SH2D4B, RSBN1, C4orf50, INTS4, VAMP7, GCOM1, SLC43A1, SUB1, SH3PXD2A, CGA, SRPX, GNAL, ARRDC4, PGM1, PRELID2, CDCA2, SNX25, TRAF3IP2, PHACTR1, TAPT1, GADL1, LRRFIP2, OTUD1, MMS22L, SKAP1, DMD, BTN2A1, COPS4, CDHR3, TBC1D4, PRC1, RNF152, SOCS6, SNX29, CYSLTR2, MTRF1, TRERF1, SCLT1, ST8SIA1, OSBPL10, CRYM, DAPK2, ARL5A, CEP152, TRMT6, SERINC1, NR1D2, HDAC9, GPR33, ASPM, STARD4, IGFBP3, WDR7, COLEC12, SESTD1, CCNA1, INO80C, IQGAP3, MRTFA, AUH, CBLC, STXBP5L, VAPA, ADGRG6, RBBP5, RFX8, SGCE, MYOM3, CNST, TSC22D1, CFAP95, ACSS1, SAMD9L, MAP2K3, ARMC9, ME3, SH2D6, PIKFYVE, HIP1, RERGL, PLEK2, DPYD, FOXO6, ITPRIP, NFYB, ITCH, SLC9A7, GFI1B, SH3RF3, RAP2A, TOP3A, ZCCHC2, FAM81B, ADAM23, DRICH1, KTN1, MGST3, CPA6, WDFY2, CMTM8, HHIP, GHRHR, DSE, CASK, RYR3, NPTX1, LCA5, ATP6V0A2, TNIP1, TRHR, S100B, SERTAD2, NELL1, DZANK1, GUCY1B1, TMEM123, SLC35A1, FAM110C, KLF10, GALNT2, ATP2A3, C12orf75, BICRAL, USP3, MAP9, RNF7, CXCL2, DNM1L, KCNQ4, NDUFAF2, RAG1, CLIP1, CCSER1, CEP57L1, TINAGL1, HIVEP3, SERHL2, ADAM17, DIPK2A, MGLL, ARRDC3, CPNE8, KATNBL1, NOS1AP, KPNA3, WASF1, PDGFC, RRBP1, GADD45A, WNT7B, FNBP1L, SLC14A2, SLC17A4, TRANK1, LAMP2, CLEC2B, HCN4, PROM1, CAMSAP1, DNAAF9, PUM1, TSPAN17, SLC8B1, DCTN4, KCNJ12, FERRY3, TRIM2, CSRNP3, MAP1A, CHEK2, CREB3L1, APP, CFAP92, FBLN1, ALG2, FBN1, MPZL1, B3GALT2, CWC22, NPHP4, PIGP, TTC33, ANK1, PRDM10, AREL1, TBC1D31, SNX30, MRPL16, HMGN3, RNF43, RFC3, PGGT1B, ZNF280D, RBL1, COMMD1, KIT, CCND3, URB2, BMP3, TRH, PPCDC, SLC2A14, MLLT10, RPS6KA2, DPP7, KLRC4-KLRK1, CYP7B1, SSUH2, TMEM236, TTC7B, CSGALNACT1, ITGB3BP, CBLB, CA5A, MCCC1, EEPD1, CASS4, SCML4, ITPR3, ARHGAP25, MANBA, RAPGEF1, JAKMIP2, ARID2, GRAP2, ZMIZ1, TMEM50B, RBBP8, CEMIP, FOSL2, CPAP, ITGA9, PAG1, RAB17, STK32B, EVL, TANK, PDXDC1, TTLL11, METTL15, DERA, MEF2A, SUN3, LEMD3, RABGAP1L, CORO1C, GNG7, COX20, ANKRD33B, CSF2RA, CST9, PTAR1, LRRFIP1, CX3CR1, ZNF486, ZPBP, NLRC5, MAML3, MS4A2, FAT4, RGS9, DMC1, INPP4B, DDX54, USP44, ZBTB20, SPACA9, MCTP2, ELMO1, RASGRF2, CHD2, FBXW11, TMEM72, TRIP4, FRMD4B, GNG2, LMF1, CCL3L3, DEFB131A, RRM2, SIK2, MNS1, TBC1D9, CCSER2, SPIN1, SEMA3C, SLC16A14, AFF3, GRID1, ZNF81, TG, PRSS50, PDIA3, SPRY4, GALNT7, CYBRD1, TRIO, POU2AF1, GOLGB1, LRRC36, BRD1, GNAI1, LPP, EPC1, MYRFL, ENPP3, EBF1, SLC4A10, RIPOR2, PYGB, CD2, NRXN1, MACF1, SMAD2, SUFU, AREG, STK24, PKD2, CLCN4, NIN, IL7R, FAHD2B, ATAD2B, VLDLR, OXNAD1, HPGD, FGFBP2, IQCK, MEIS1, ZNF517, SPG7, RDX, TTC32, SRPK2, KALRN, MAP3K5, GARIN2, KIAA1614, RCBTB1, TCF4, SLC44A1, DPY19L3, B3GNT5, PGBD4, CHIC2, YLPM1, SGO2, TESK2, ADARB2, ERAP2, SMOX, DOCK6, C20orf203, PNRC2, CKS2, UXS1, WDPCP, ST3GAL6, ADAMTS18, UBR2, DNASE1, JAG1, FANCC, COL4A1, COPG2, MTCL2, HLA-DQB1, CDKN2C, LHX9, AMBP, KIAA0930, CXCL3, GP9, ZNF763, KIF12, SPRED2, GAPT, TMEM144, GAP43, CATIP, C8orf44-SGK3, ALG10B, MTCL1, ERMP1, HSD17B3, KNTC1, ARHGEF9, EVI5, HAS2, IGF2R, SERINC2, POU6F2, ZNF518B, BCL2L10, SMAD4, MECOM, GDA, LNX2, BCL3, SSBP2, CBFA2T3, MPRIP, HDAC2, PIK3R3, SP100, CARMIL1, RNF41, THY1, NHSL2, NEK6, CLPTM1, FER, LIPJ, RFTN1, PTPRE, ANKRD28, CRLF2, NR3C1, TOP6BL, GNA13, CACHD1, RCL1, ZNF106, CCL1, CTNNA2, NKAIN1, TBCD, DDX10, NEO1, ARHGAP32, CLPB, TCF7L2, MYT1L, TBC1D5, MYO9A, KIRREL1, CABLES1, MYOF, HMCES, NREP, DPY19L2, CCNJL, TBC1D14, LGALS8, MEPE, RAP2B, MCTP1, UMODL1, UMAD1, RUSC2, PTPRD, ST8SIA5, CCNG2, IL12B, EPDR1, IQGAP1, PUDP, GNB1, JAML, MNAT1, CMSS1, ROPN1, PDIA5, GRAMD1B, GFOD1, FGF6, PNPLA8, PSMA1, MTPN, TOX2, GPATCH8, RNF13, BACH2, GAREM1, TLK2, GRK5, NTN4, OR6C70, DPPA3, GTF2F2, OLR1, MROH9, ATP8A2, FGFR3, CAPZB, MPPED2, ZBTB7C, FGF1, PRAME, RPL15, FAM13A, ANKRD50, TECPR1, APBA1, MCF2L2, HORMAD2, OTUD6B, SMC6, ASAP2, DIP2B, USP12, SIRT5, DRC8, NSUN5, OR9A2, TTC7A, ANXA1, STEAP1B, AGPAT4, ID2, RABIF, ATG101, CENPF, DENND2A, CLIC5, PIGU, SUSD1, EIF3G, CRYAA, SBF2, CDC14A, GAB3, CCM2, LRRC14B, IQCE, SERBP1, FAM47E-STBD1, GARNL3, LHFPL3, C10orf71, CLCN5, AGTPBP1, PTGER2, ALDH18A1, PIM1, DSG2, DEPTOR, PDGFD, LMO2, PDE4B, UBE2G2, SLC10A2, FOXO1, MRPS27, ARHGAP15, TSPAN9, MAPK10, E2F7, AASS, HHLA2, KBTBD11, ZNF800, AMOTL1, NOX3, RGS3, APOF, SPMIP2, NEK7, CTPS1, HLA-DMA, CDK6, RIMKLB, CMTM7, SMAD1, PDE8B, TIAM1, CCL2, SOCS2, SLC40A1, FYCO1, NOL4L, PLCXD2, AAK1, KCNQ5, VWA8, BST1, SPC24, PCCB, ZNF510, SLC71A2, THBS1, COL23A1, ERG, TMPRSS5, NRG1, TOGARAM2, ANKEF1, CKAP2L, NRXN2, ATP8A1, CIMAP1C, KANSL1L, TMEM33, MYH6, GSPT2, SNX9, STARD9, DCAF12, DYNLRB1, VWF, TENM3, CAMK2D, TEAD4, OR13G1, WWC3, FTH1, MAT2B, PPM1B, NKX2-3, SOD2, KCNJ2, ABCB11, ADGRG1, LETM1, PRSS23, GBE1, NCAPG2, STIM1, CCDC91, SSBP3, KISS1, MAF, GSTM5, PDIK1L, SNAP91, HRK, MAN2B2, IFT80, CSNK1G3, NEURL1B, PTMA, PLXDC2, TNS3, TMEM121, DIP2A, GRAMD4, NCOA1, DIS3L2, ETNK1, RAMP1, ODF1, B3GALNT1, TNFRSF21, KCNN3, INPP4A, CEP135, BARD1, EFNB1, CYB5R3, FCGR1A, MAPKBP1, SYTL3, DCAF4L2, ORC3, CCDC146, CCNY, ACVR1C, CACNB2, LYPLAL1, PCSK6, GINS3, CCDC12, HS1BP3, BCAS3, RANBP3L, NLK, TYMS, CFAP20DC, SIL1, RNF4, MSH6, MAP1LC3C, OTUD4, HS3ST1, SLC1A3, COL9A3, TNFAIP8, FMO1, IFNAR1, ATP6V0A4, PGPEP1L, PGM2, PIP4P1, MARK2, OPRK1, SUN2, UBE2F, MEGF11, XCR1, PLCB1, MAP3K10, ANTXR2, TIFAB, CPNE5, WFS1, HBS1L, TCL1A, KCNMB3, ZIM2, COL11A2, JAKMIP1, DTHD1, ATG5, ESYT2, KAT6B, OTUD7A, LRIG1, LIPC, PVALB, HELQ, ABHD15, GMDS, TRA2A, GPR141, ARRB1, GGTLC2, BCAR3, SHQ1, SRP54, PKD1L1, UGP2, TIMP2, METTL13, SLC9A9, DHRS4L2, CD44, ZCCHC14, TMEM192, SNTG2, TSPAN16, CEACAM1, SLMAP, CEP350, PIP, TUBA1A, ZNF484, TBC1D2B, ERCC1, TPST2, TPRG1, CYBC1, ATXN10, EHD4, HEBP2, PLP1, DNAH12, CUX1, LRBA, LY86, CLTC, NCOR2, CHKA, SCARA5, XRN2, BTBD9, CC2D2A, GFI1, IFNA4, FBXO15, BRF1, SAMD13, SYNE2, TANGO6, LACTB2, FAM163B, FGFBP1, ATP6AP2, CERK, NCALD, ZNF423, DLGAP2, RNFT2, CNN3, RUNX1, TGIF1, KIN, FBXL5, MOB1B, BMP2, LBH, TTLL1, SYNE3, SLX9, TRAK1, UCK2, PTGDR, IKZF1, ZMYM2, DMAC1, CCDC112, ARMC2, PTK7, USF3, BABAM2, PDCD1LG2, SLF2, GPD1L, OGA, KIF26B, ACSL3, LIN52, LHFPL6, MEX3B, MRAS, KCNA3, CDKAL1, GSS, LCP2, ADAM9, RFX4, IGLL5, H3-3A, KIF6, ATP10A, CDK5RAP2, MAP2K4, TRIM58, CPT1A, LDAH, STK17B, SYTL2, UST, CYB561, RGS12, TSPAN15, C16orf78, LBR, PMEPA1, RNLS, IL37, SCARB1, PTTG1, SIAH3, CAMK2B, FCRLA, TLE6, ALDH1A1, CLEC1B, UNC13C, DAB2, IRF2BPL, SDHAF3, SERPINI1, OLIG3, MYH15, PHF20L1, LAMP3, KLF6, AEBP1, BPHL, CHLSN, SUGCT, CDK19, ZNF706, SERPINE2, PLXNB3, ZNF608, CRIM1, POMT2, ZNF112, TBC1D22B, ADGRD1, VPS26B, SERTAD4, ZNF618, IRX5, ACER3, PHF19, ELF1, STARD3NL, TM4SF20, GLI3, TOP1MT, AKR1C3, VAV3, PAK5, EMP2, COL2A1, TBL1XR1, KLHL14, GYPA, EFCC1, PXDN, STARD13, BIK, XYLT1, PXN, GRID2IP, RAP1GDS1, IQGAP2, SHOC1, FMNL2, STAT5B, MPEG1, SNTB1, GPR55, WDR33, LOXL1, PITPNM2, DNMBP, MGMT, MKLN1, PCNX2, KIF4A, FAM194C, SPINK1, MECR, FRYL, FABP5, ERH, CHD7, DNASE2B, HOMER2, FAR2, VCL, GAS7, NCK2, UBASH3B, FCN2, PPM1L, RNF144B, SPATA31D1, SMYD3, UBE2R2, PMCH, USP34, GARRE1, TBC1D19, RALGPS2, ERGIC1, SWT1, KLHL6, DIO3, MAP3K2, LRFN2, KRAS, MCFD2, CD300LB, SSX2IP, CEACAM3, SEMA5B, FYB1, ANO6, KCTD15, AMPH, SPIDR, HECW2, IKZF2, FABP6, RPL39L, CFAP61, CACUL1, UBAC2, SUCNR1, ZFP90, ZNF730, ZKSCAN4, ASIP, KCNS3, SLC22A11, CEP55, CHML, FCMR, AHDC1, GSDME, LFNG, MAPRE2, ERBIN, ORC6, TRPM1, COP1, ATP10B, CAMKMT, DNAJC1, CLIC4, SLCO6A1, CLEC11A, SHANK1, SBSPON, TRPM2, ANAPC1, SIPA1L2, STYK1, KLHDC4, SEC14L1, GLDC, IL10, ZNF496, GAB2, PCNX1, PSMD14, RANBP3, B4GALT1, ATP5PB, FNIP1, B4GALT6, RNASEH2B, REDIC1, FAM169A, PCDH9, GLYATL2, NPPC, RAB27A, MUC4, BICDL1, PELI2, INTS1, BLNK, MICAL3, KCNIP1, NRDC, NABP1, TRHDE, ADK, DPM3, VPS13D, FAM111B, CUBN, MRPS6, PPP1R12B, SUCO, NTNG1, HDDC2, UBE2D3, ATP6V1C2, SLC38A11, FAM9B, B4GALT2, YPEL1, POLE4, RHOBTB1, FSTL5, RGSL1, TRPM6, ALG8, GPC6, OR2AK2, TGM6, IGFBP2, TIMM21, SNN, SCN9A, ABHD17A, FAM81A, KCNJ6, SPACA1, LIG4, TMEM232, PPP1R14A, CLDN24, CYB561D1, MAGEF1, ARHGAP23, MSRB3, AP3B1, PUM3, CFP, PKHD1, L2HGDH, SGK1, MYH3, ZNF691, CASP4, DUSP21, OLFM1, MOGAT1, IPCEF1, CLN8, DAP, DAAM1, PLA2G15, TUBB6, MYO16, ADRB1, MS4A3, PBX3, HAP1, KIRREL3, RNGTT, RNF2, CELF2, DNER, DAPK1, AK7, TM6SF1, KCNA5, MRPL40, CXCL8, BHLHA15, ISG20, IRF2, PSAT1, SERINC5, ISM1, VDR, PLXDC1, CYTH3, RP1, RTF2, RALB, LANCL1, BTBD3, CARD11, SLC25A24, PTPRC, OAT, SEMA6A, IGSF10, AP1B1, MSL3, AMBN, EFNA5, ZNF713, ETS2, SPTLC3, CLASP1, CTIF, DAZL, BRIP1, RHOU, ZNF704, USP7, DPH6, ULK4, DAB2IP, LRP1B, AOX1, TGS1, MYOM1, SLC16A9, CYFIP2, PPP2R3A, ADD3, PCSK5, NAV1, PPM1F, LPL, C3orf52, DPYSL3, PM20D2, ELK1, GSE1, HACD4, FARS2, OXGR1, RHBG, PPP1R12A, SPTBN1, C5AR1, CCDC82, COL13A1, GSN, ATG10, CD34, BCAT1, PDE9A, PLCL2, PIBF1, NPL, METTL22, KIAA0040, PROS1, ZNF804A, RNF144A, MTMR1, DAOA, CTNS, NTF3, PLSCR5, MEGF8, MBNL1, CLRN1, AFF2, STIM2, CLEC1A, STK3, CCN2, NASP, BCL2L1, ARMC6, NMRK1, DNAAF4, STT3B, RHPN1, CACNA1C, TMEM8B, MDM4, PARP14, TLR3, FAM76B, ENPEP, NXNL2, TMEM243, ARHGAP20, CNOT10, SMAP1, IGFBP7, CD69, ANKS1A, GLO1, TMEM130, HABP2, PARD3, LZTFL1, CCL26, SAMTOR, PRIM2, DCT, CECR2, E2F8, USP46, GID4, LIMCH1, HLA-F, CHST15, PRKN, RELL1, PAX5, MCUB, HGF, HMHB1, TUBA1C, ZCCHC17, AICDA, DPPA4, CATSPER3, CD226, BOD1, BHLHE40, GRPR, SIAH1, AKAP12, PEX5L, NDUFA12, DERL1, RPGR, PTPN14, CSRP2, IL17RA, SULT1E1, DIPK1B, OR2S2, RAD54L2, HUS1, RBM20, SMG7, ADTRP, ADAMTS1, PRPSAP2, NPC2, MYO3A, SLC22A16, SLC23A2, CASD1, HCRTR1, NR4A1, ATP6V1E2, ADARB1, SLC9A4, CDYL, UBE2D1, GUCY1A1, MS4A4E, MAL, CYP27C1, MSANTD3, MTSS1, PRRG4, C1QTNF7, DCUN1D1, TGFBR2, KIAA1217, ALMS1, ASAH2, DTNBP1, CCDC85C, NSF, LTBP2, ABHD18, PRKCH, CMPK2, CCDC187, HADH, PPP1R1C, MAGED1, MBOAT2, ANGPT2, UBE2E2, AFF1, ABCA1, CD96, SPAG1, CRTAM, ZNF488, SCEL, PLEKHA1, IQCH, CAPSL, ENOSF1, ARSB, SLC12A7, SLITRK5, STON2, SPRY2, HHAT, AKR1D1, DZIP3, IL1RAPL2, TBXAS1, VPREB1, BTN3A1, GXYLT1, CCDC178, HTR7, ZNF775, CD109, YES1, KDM3A, ATP5MGL, CCNI, IGF1R, IL10RB, MED12L, CNTLN, MSI2, FXYD2, ZHX2, EXOC2, RCOR1, PKN2, IQCJ-SCHIP1, ZNF736, VPS41, ABO, MRC1, TEKT5, SMAD6, DAPL1, C1orf141, CTBP2, JUP, ELFN1, EXTL3, NAIF1, SPINK2, HLA-DQB2, ATG4C, CDC16, RBFOX2, HERC1, USP9X, GABRR1, TMCC1, C22orf39, MKKS, ZSWIM9, OR9K2, MBNL2, CD5, PPP1R3A, FCN3, AKR1E2, AGR3, PIK3CA, NEK1, LRRC3C, CALCB, PICK1, ANAPC10, ZFAND6, YBX3, CST7, TXNL1, TMEM273, INTS6, RSRC1, INTU, NUP210, MMP16, SGO1, CERS6, TMPRSS15, ST6GALNAC3, CDKN3, GPRIN3, PAM, ST18, ARHGEF7, KCNH8, TFDP2, GPBP1, TAF15, KIF24, CUEDC1, TBC1D3B, DNTT, EPB41L1, HMGB1, GZMB, CAB39L, RBMS3, ABCG2, TULP4, XBP1, VAT1L, FOXE3, FNIP2, DCLK2, GNG12, RSAD2, FBXO30, NAPEPLD, ANXA4, ALPP, PDZRN3, CTLA4, CDH17, RELCH, BAIAP2L1, ZNF91, IFNGR1, MYLK, ZNF521, SPATS2L, SMIM19, LATS2, AHRR, APOL6, RECK, NOLC1, RUNX2, WDR48, MTMR6, IRS2, PTCH1, REG3G, CD36, BCR, SFMBT2, MAP2, WNT10A, NEGR1, IRGQ, TUBAL3, CACNA1S, SLC7A11, MS4A13, ETS1, TOX, CCR5, AGO2, ZNF365, FRMD4A, MYEOV, CRY1, PRELP, MAST4, CAMK4, ZFPM2, ANKRD44, CDK14, CDCA7L, TPD52, RNF6, PLEKHA5, PTCHD4, SIPA1L3, PTPRR, CDC42, RREB1, MTHFD2L, HMGA2, MPP7, GABPA, JAK1, BRI3, STXBP4, FAM120A, JARID2, SNCA, RAB28, HHIPL1, ADGRE3, IGLL1, DLGAP1, GAB1, HSPA4L, CFAP46, FAM120B, SH2D1B, DYDC2, NLGN1, KLHL23, EHBP1, OR7A5, HLX, CIROZ, FRK, CRISPLD2, PSMD1, MARK4, SAMD12, DPYS, MYH13, MICAL2, WDR86, CEP250, SCMH1, APCDD1, MED21, MAD2L2, KDM3B, PHTF1, ADGRA3, CHP1, CRMP1, PPARGC1B, FLI1, QTMAN, PARP11, ATF2, CSGALNACT2, CLDN10, ZNF596, INSC, DDX46, ZEB2, MMD, PLG, IL12RB2, SPN, ELF2, S100A6, RASGEF1B, YIPF1, LEP, DIDO1, RFXAP, SFXN5, SHROOM3, FBXO34, AMMECR1, ZBTB46, PDK4, OCA2, SMARCA4, CCDC182, OSBPL3, KIF2A, RALGAPA2, ELAVL4, GABPB1, AOPEP, BICD2, HLA-DPB1, SLC35D4, THSD7A, ETV6, COL15A1, MAN2C1, SLC27A2, BACH1, TNFSF8, LILRA4, GPRC5C, COBL, AGBL1, KCNMA1, EPB41L2, ADGRF1, GNB1L, LHFPL2, LAMP5, TMEM183A, TMPRSS13, CENPP, RAVER2, RARA, CD9, SGIP1, PSMD12, ZFYVE26, DSTN, CTNNBIP1, RASSF6, CLEC3A, RNF125, ANKS4B, EPGN, DLK1, DYNC1I2, BUB1B, DPH5, LUZP2, GRB10, SUN5, WDR49, EXOC6, GTF3C1, UPB1, IFT52, DARS1, FBXL4, GABRB2, TRAF1, SEC61B, ALG1L2, RNF8, COMMD10, CD300E, ST3GAL3, RBMS1, EDC3, GABRR3, CDC7, CCS, SEC11A, RET, SAMD8, AK5, CDKL1, ARHGAP12, MIGA1, ATG16L2, STYXL1, CNOT4, SND1, LIMS1, SRSF3, LMTK2, LRRC20, CDH1, MAPK1, INPP5F, ROR1, CD99, APBB2, PIK3CG, ZBTB47, AP1S2, TOM1, FLT1, STAC, MOV10L1, PDE4D, SEMA3A, HAPLN1, CD38, DIAPH3, MORC1, PGLYRP4, MOXD1, CCL4L2, KLRC4, NF2, FBXL13, SOX4, ALPK1, NPBWR1, CD28, FBXL20, CD82, ADORA1, TASL, IGF2BP3, SGMS1, GADD45B, SYNDIG1, TEDDM1, E2F3, ARHGAP26, HS6ST1, DGCR2, BCOR, MYO7B, GRIK1, GNA14, GAS2L3, SNTB2, IL21R, LTF, NKD2, ZC3H12C, TMEM87A, HSD17B12, PCDH10, KLHL3, MBOAT7, RSPH14, LNX1, CEP120, MLEC, RAI14, TNPO3, DNAH14, CDCA7, PRKCQ, LRCH1, STS, CDR2, RALBP1, INPP5A, PNPLA1, ADCK5, KLRF1, SMURF1, ABHD17B, ANTXRL, NRF1, MAP2K5, CACNA2D4, ZBTB18, DNAJC10, BRMS1L, KDM5B, PPP1R9A, CCM2L, TAGAP, DLG2, ACO2, PALM2AKAP2, SCN7A, METTL24, BIN1, KDM4C, PLCB4, NARS2, SLC45A4, KDM4B, ZNF462, SLC9A3, PWWP2A, HIPK2, RNASE4, APLP2, PIK3CB, CDYL2, ZNRF1, SETD7, SARAF, NHSL1, CREB5, USP38, KAZN, OPCML, RAP1B, KCNJ16, ENTPD7, KATNAL1, MC5R, TUNAR, PDCL, KIAA0232, SLC5A10, KCNH3, PAFAH2, GPR12, PHLDA3, FOXN3, CCND2, MID1IP1, PSD3, KLHL13, MYL4, MSH3, GALNT8, KCNQ1, GRK3, DOCK9, CALM1, ABLIM2, TAOK3, COL5A1, QTRT1, ZNF141, ARK2N, KCNK17, WASF2, GRK7, NR1H4, TMBIM4, RGS13, SYVN1, SIGLEC15, TSPAN8, SSH2, CBFA2T2, AGO3, SUGP2, KPNA1, TBL1X, XPNPEP1, LHPP, ZNF862, DEPDC1B, INTS10, ZNF292, RPS6KA5, CIMIP6, RORB, RIN2, SMIM23, TCOF1, UFL1, PDLIM7, CORO2B, GNPTAB, ANGPT1, TLE4, CNTNAP5, UBE2U, USP35, C2CD3, ADGRE1, HVCN1, TERT, ZFP2, SORL1, ATP11A, C19orf81, BAHCC1, SCHIP1, VIPR2, RGL1, ABTB3, FAM174A, FLT3, CCL4, DEPDC1, PLA2G12A, FNDC1, SEC62, ATP10D, TFE3, PTPRJ, ARPP21, TRAPPC9, RAD51B, ZNF280B, DACT1, RPTOR, OR2W3, EPHA4, SINHCAF, CHRDL1, SEC31B, CFAP20, ANXA8, TOMM34, KIF16B, CYP46A1, ACOXL, CARD19, CFAP44, PPIP5K2, SNX13, MED27, SCARB2, FKBP15, VTA1, HELZ, NAV2, SV2C, PRKCA, TIAM2, SULF2, ARHGAP10, TLE1, CACNB4, PHLPP1, MAP4K5, RHBDD1, B3GAT2, IL1R2, MACROH2A1, MTUS1, SLC38A9, AIFM3, MYO18A, FBXO5, LDLRAD4, NUDT7, DCAF5, MYBPH, STK35, SPP1, HDAC4, FOXP1, KANK2, CRTC3, AK4, TRIM9, CXCL13, SLC44A3, GLUL, ATP13A3, KIF21B, DST, MYOM2, DYRK3, ASCC3, MRPL46, TNFRSF13B, ERP44, IGSF23, ZNF235, TPH2, SGCZ, MYO18B, S1PR3, SNX5, KL, LRRK1, ITK, RCBTB2, SWI5, LYN, PIR, ITGA1, RAPH1, NEUROD4, GNAO1, RHEB, RASGRP1, FSTL4, IL26, MREG, PAK1, FBXO25, P2RY14, MYADM, GALNT16, RAB11A, SLC38A1, ADAM10, NTN1, INTS13, CHMP3, GDF11, PCLO, SLF1, WBP1L, CSRP1, MFAP5, MAPK13, TRAPPC10, CFAP299, TNFSF11, SP140L, OXR1, LPCAT2, SH3PXD2B, BANP, MME, IGF2BP2, VEGFC, TJP2, SELENOO, CALML6, CCDC24, AHI1, RAPGEF5, CD2AP, LEKR1, NOL11, PLXNC1, GPX1, ANKRD11, SCUBE2, NFASC, SLIT3, GNA15, DLG5, MRPS9, ANKRD55, RAG2, ST3GAL4, EPN2, LRRC32, FOS, ABCG1, RIC8B, BRINP2, ZBTB10, A2M, P4HA2, SEMA4D, RNF217, EXOSC7, NPTX2, DYNLT5, CHN2, IL1R1, CCR3, RASA2, RGS1, ADAMTSL2, RGMA, TCF12, TMEM100, CPS1, ZNF609, KDM1B, AGO4, MAN1A1, IL3RA, ITM2C, KCNK12, ACACA, FERMT2, CD200R1, NR5A2, HLA-DMB, FBXO31, MGST2, BCL2
